Paper: PMC10253398
Source: Rummagene, which extracts columns of genes from supplementary tables. Genes are given as human symbols even where the study used another organism, and not in the table's order.

Column: materials-16-03904.nxml--Unnamed_0; materials-16-03904.pdf-1-Unnamed_0
Caption: of the torque loss analysis after thermomechanical cycling are presented in Figure 2 and **Table 2**  Pairwise comparison of statistical analysisG1G2G3G4G5G6G7G8
Genes (6): BAG6, C6orf47, CLIC1, GPANK1, MSH5, PRB3

Column: materials-16-03904.pdf-0-Groups
Genes (5): BAG6, C6orf47, CLIC1, GPANK1, PRB3
